Source: Rummagene, which extracts columns of genes from supplementary tables. Genes are given as human symbols even where the study used another organism, and not in the table's order.

Genes (12): VCP, PINK1, OPTN, EPG5, UBQLN2, ATG5, WDFY3, VPS13D, PEX13, TBK1, SNX14, TECPR2
Column: 41421_2020_Article_158.nxml--Gene
Caption: Autophagy is required for normal maintenance and function of the mammalian nervous system**1**  Summary of genes involved in autophagy and neurodegenerationATG5VSP15WIP4p62/SQSTM1ALFYParkinPINK1OPTNTBK1VPS13DPEX13VCPUBQLN2SpastizinSpatacsinTECPR2EPG5VSP11SNX14

Paper: PMC7198619
